Paper: PMC12221901
Gene lists read by software from the paper's tables and supplementary files (Rummagene). Names were converted to human gene symbols, whatever the organism studied; row order is not kept.

Column: Table1.xlsx-Sheet1-FRIDMAN_SENESCENCE_UP
Genes (77): ALDH1A3 AOPEP CCN2 CCND1 CD44 CDKN1A CDKN1C CDKN2A CDKN2B CDKN2D CITED2 CLTB COL1A2 CREG1 CRYAB CXCL14 CYP1B1 EIF2S2 ESM1 F3 FILIP1L FN1 GSN GUK1 HBS1L HPS5 HSPA2 HTATIP2 IFI16 IFNG IGFBP1 IGFBP2 IGFBP3 IGFBP4 IGFBP5 IGFBP6 IGFBP7 IGSF3 ING1 IRF5 IRF7 ISG15 MAP1LC3B MAP2K3 MDM2 MMP1 NDN NME2 NRG1 OPTN PEA15 RAB13 RAB31 RAB5B RABGGTA RAC1 RBL2 RGL2 RHOB RRAS S100A11 SERPINB2 SERPINE1 SMPD1 SMURF2 SOD1 SPARC STAT1 TES TFAP2A TGFB1I1 THBS1 TNFAIP2 TNFAIP3 TP53 TSPYL5 VIM
